Paper: PMC12444465 (part 1 of 2)
Gene lists read by software from the paper's tables and supplementary files (Rummagene). Names were converted to human gene symbols, whatever the organism studied; row order is not kept.

Column: mmc2.xlsx-Supplementary_Table_2-Supplementary_Table_2_The_marker_genes_for_each_cluster_of_endometrial_stromal_cells
Genes (1905): FDFT1, BMPR2, GNAS, USP34, SFPQ, HP1BP3, ATXN1, EIF3I, CEP57L1, CENPX, PDE10A, NHP2, NDUFS8, HCFC1R1, AKT3, CTSD, ACTL6A, PPP2R3A, WLS, ARL3, DDX46, RPL10, SCLT1, NCAPG, ADRA2C, LPP, CBX1, SGO1, TIMM17B, CD9, RPS14, COPS8, BOLA3, LMBR1, MELK, MBNL1, IMMP2L, ACSL4, LARP7, CIAO2B, BIRC5, HNRNPD, PRRX1, LRPAP1, KIF14, KIF20B, DESI1, GREM1, RPS12, ATXN7L1, H1-3, CLTB, RIC1, PPP1R14B, MRPL19, IK, MYBL2, DAZAP1, PCNX4, VAV3, PHF19, RPS24, MT-ND2, FGFR1, MRPL23, FTO, DNAAF9, PSMA5, PSMA7, KIAA0586, ATP6AP2, MT-ND3, HNRNPA2B1, ADISSP, RPL18, RPL26L1, NDUFB2, EPB41L2, SLC25A6, ATOSA, CCN2, OSMR, ADGRA3, SLC5A3, HERPUD1, ZNHIT1, MZT2B, RPS23, FLRT2, UBR3, VAMP3, BACH1, PARP1, CCT4, CEP112, PPP3CA, RPL36, ITGAE, RPS10, PSMG2, MTCL2, ADAMTS2, H1-2, PLEKHA5, TBCA, KMT2E, PSMA3, TMED9, SNTB1, HIGD2A, RPL21, UQCRFS1, C12orf75, RPSA, QPCT, RBX1, ADAMTS1, FKBP3, RNF24, FBXL5, ANP32A, PABPC1, CCNF, ZNF609, POLR2J, PDGFC, CDH11, PDE3B, COP1, RBM17, MRPL57, KDR, CDC20, RPL27A, MRPL33, CDCA3, CHCHD10, MIF, TBL1X, NAA20, COL6A1, MAN2A1, PIMREG, ORC6, PMAIP1, CHEK1, RPL10A, SPAG7, SLC2A3, TCEA1, UBB, TPBG, PARPBP, LOXL2, WSB2, PPP1CC, TMSB15A, CENPE, COA3, G2E3, MRPL42, ZNF516, HSP90B1, TTC28, USP53, EZH2, SECISBP2L, NTM, CNIH4, ATP5PD, SF3A3, CCDC88A, PDCD5, SBF2, SET, UTP11, SSC5D, FKBP4, ASPM, OSBPL8, ASF1B, RPA3, PPIH, RBMS1, H2AZ2, ARID5B, PAN3, COL5A2, CENPU, ELL2, MAGED2, NRGN, PSMB3, ABL1, RERE, CDKN2C, SUZ12, RPL9, ZNF706, FJX1, TSR2, LY6K, FLNB, SKA3, CDC42BPA, MAGOHB, DNAJC9, PDE4B, JUN, PSAP, SNRPA, SLC38A2, UBE2I, TMEM256, NAP1L4, CCND3, ESR1, SUMO3, SCOC, COX5A, SSBP2, CTSB, ARPC5L, FANCB, TPRKB, CAVIN1, THBS1, COXFA4, ASCC3, RBIS, HNRNPU, SH3RF3, SPTBN1, TIMM50, VEGFC, PTGDS, EIF3G, SMS, DDA1, AR, CRISPLD2, RPL36A, EEF1A1, RPL7, CD320, ROMO1, MND1, ZWINT, COPS5, TIMP1, CUX1, COMMD4, POMP, KRT10, NONO, WDR1, HTATSF1, CNIH3, ELAVL1, STARD13, MED13L, RABGAP1L, MAGED1, NALF1, CITED2, ILF3, PLPPR4, UBE2A, STIP1, RACK1, TBC1D5, HDGF, SPC24, NR2F2, PTK2, GNB4, BUB1B, REEP4, RPS15A, COX7C, PDE4D, MACF1, TPM4, TRIR, SGIP1, BTG1, MAD2L1, RRM2, UFC1, NDUFAB1, ARL6IP4, APOLD1, NDUFA6, TSPAN5, NDUFS6, TEAD1, PRDX2, PDGFRA, RWDD1, KIF20A, EHBP1, NFAT5, CCDC18, ATAD2, RECQL, CKAP2, MRPL18, RHEB, DTYMK, MKI67, RPL27, POLR2E, LBR, PSMC5, PCDH18, CHI3L1, HSP90AA1, DRAP1, HLTF, TPT1, UBE2L3, ECT2, UHRF1, AEBP1, PLAU, RPL29, CKLF, ATP13A3, ATP5MG, CEP57, TANC1, TMEM167A, GAPDH, PXDN, POU2F2, PHTF2, CLIC1, S100A4, HNRNPAB, DDX5, SPAG5, KIF18A, VPS29, PRELID1, CWC15, POP7, FIS1, PTPN11, RORB, CENPM, SNRPC, MEIS1, ASAP1, PLAUR, BTBD9, IGFBP7, CNN2, MAPRE1, EIF5, KDM2A, ZBTB20, LIMS1, POLR2H, IFNGR1, MRPL54, CNTRL, PCLAF, PSMD1, ATP5MC3, SOX5, ADRM1, NRP1, EEF2, NUDCD2, TIMM17A, CAV1, CYC1, POLD2, ATP5MC2, TMEM131, NUDT5, RAD51AP1, FANCI, SIL1, RPS19, HNRNPUL1, CEP128, LTBP1, ATAD5, TXNDC9, LUM, FBN1, TMC1, TPM1, KIF1C, NRG1, GCLC, ENOPH1, STRA6, ASPH, DOCK4, PSMC3IP, PFDN4, ERC1, CDV3, NDUFA1, PHB1, ECE1, RPL39, YBX3, HNRNPK, LAMB1, MYO1E, PHC2, UACA, ZCCHC7, DTL, CENPA, SNRPD1, EIF3H, CPEB4, OXR1, SNF8, HSBP1L1, CEP192, CHCHD2, PID1, DGUOK, COPS6, EIF1, IGFBP4, NFKBIZ, GPN3, SRA1, ATP5F1C, TOPBP1, ADAMTS12, CIB1, SZRD1, QDPR, FBXO32, TEX30, NEK2, RPL7A, CCT6A, ATG7, SRGAP1, CHD6, RPL30, C1R, PTPRG, ACTB, DLC1, FAM20C, MFAP4, STAG1, MZT1, VTI1B, NDUFAF8, THBS2, SNED1, CLTA, CXCL1, NASP, SPIDR, HNRNPH3, LSM2, SEC22C, CAVIN3, HLA-B, YWHAZ, ARSG, ADAM10, SNU13, LTBP2, PSMD11, LMNB2, PCCA, ADGRL2, CBLB, CEBPD, FKBP1A, CLPP, HNRNPA0, KHSRP, RASSF8, ACTN1, COL12A1, NDUFA2, POLR2L, LMO7, MT-CO1, MRPL27, SIVA1, ATP6V1F, COX6B1, SNRPD2, IL33R, LMNB1, CTSL, RPL6, DUSP1, YWHAQ, DENND1A, POLE3, PCMT1, EBNA1BP2, MRPS21, BANF1, CAPRIN1, PAXX, NDUFC1, TFDP1, RPL22, SIK3, CDH13, GUK1, AKAP13, RWDD4, FDPS, RPS21, PFDN5, RPL28, PYURF, HIVEP2, BTF3, HES4, GPR176, FNDC3B, STRAP, TPST1, ATP5PB, FHIT, CYCS, SCARB1, SNRPA1, BDKRB2, RPS16, RPS15, ELOB, CKS1B, TMEM219, SYNE2, TACC3, PPDPF, ANKRD28, HMGB2, KIF2C, RPL3, METTL26, LHFPL6, CD82, CKS2, FAM111A, TOMM7, GSPT1, MYL6, FAU, FMNL2, VBP1, FEN1, KIF4A, EIF2S3, PCBP2, AHNAK, LOX, RPL36AL, HM13, MCM5, SLC1A2, ALYREF, UQCRH, COA4, BRIP1, SMC6, PSME1, SF3B6, CDC45, TRIP13, RAB13, NDUFA11, TUT7, CTSA, ACTR3, LRRC59, BRI3, PTTG1, ARPC5, SOD1, NDUFB8, ANXA1, ANGPTL4, APOE, EXOC6B, MMP3, GCSH, MAGI1, ACTN4, PPP1CA, ENDOG, NUSAP1, PRPF31, NME2, GSK3B, CCND2, BRCA1, NR4A2, CSE1L, CMPK1, HAX1, MRPL11, UBL5, SF3B5, BARD1, LUZP1, RPL32, NCAPD3, RABL6, RPLP1, RUNX2, NDUFA10, HYI, RPL22L1, RBBP7, ANO6, APOD, ECHS1, PCNP, PTK7, COA6, YWHAH, HMG20B, EML5, CASK, MIS18BP1, WNT5A, NDUFA12, STC1, MRPL17, VPS13B, UBE2T, SND1, TSPO, ZDHHC12, SMIM30, DBF4, C1QBP, GBE1, DCN, CAP1, ARL6IP1, P4HA1, FOXM1, ELF1, BCAS3, CMSS1, GDI2, CDC37, HELLS, NUDT15, LSM5, SUPT16H, S100A11, ADAMTS4, RPS7, ATP5PO, THSD4, INVS, P3H2, TUBB6, ABHD17C, SELENOW, UBE2N, RRBP1, ITGAV, DHFR, PLD1, PHF21A, MPC2, LDB2, RPL11, TUBB, C11orf96, HPSE2, CDC25C, APP, RPS9, KGD4, GDF15, BUB3, PHIP, RACGAP1, ZNF532, ARPP19, BRK1, XPO1, CCT2, HSP90AB1, RPS27L, TPGS2, RBMX, PPIA, SACS, TIMM10, MMP9, MRPS2, PRKD1, DR1, GSTP1, ZCRB1, MOSMO, EZR, NEDD8, RHOC, UBE2L6, EIF3F, NDUFS5, EMILIN1, PRC1, VDAC3, DYNLRB1, NAV3, FTH1, TMEM165, TIMP3, GPSM2, SEZ6L2, MRFAP1, ILF2, MDH1, SERPINF1, ADM, SNCAIP, HNRNPA1, SRI, BTG3, NTAN1, H3-3B, THRB, IL24, SLIRP, MT-ND4, PEBP1, PDZD11, UGGT2, TCEAL4, FBLN1, CAPN2, TMEM126A, KIF5B, PTPRE, RIN2, DEF8, NME4, MAP4K3, TIMM8B, PAICS, PLOD1, BBLN, CEP55, DDR2, GTF3A, ERBIN, NPC1, ATP5F1D, EXOC4, CDCA5, SERPINE2, DSEL, IPO5, CPAP, GTF3C6, FTL, SMYD3, CBX3, ARL2, MCTS1, ATP5PF, LAMTOR5, CACNA2D1, UBA52, MT-CYB, CHCHD1, COX20, RORA, EIF4EBP1, ETFA, USP1, ESD, RAMP1, PGP, XTBD1, AHSA1, NUDT21, PBK, RPL41, HNRNPA3, PA2G4, IL1B, RIPOR3, SNRPE, RPL13A, PEA15, AFF1, AKAP12, GNAI1, TOMM22, MEF2A, GRN, CCDC90B, VMP1, CCT5, C19orf53, HSD11B1, SNX6, MTCH1, TK1, LRR1, PHGDH, CUEDC2, CCT8, SPDL1, SLC16A6, RPL14, RPF2, ATP5F1B, ECI1, LDHB, FBXO11, SNX5, LAMTOR2, DNAJC3, GOT2, CENPN, RPS3A, CHAF1A, TNS3, ESCO2, DIAPH3, PPA1, UFD1, ZSWIM6, RPL37A, DOCK5, NICOL1, EBP, GGCT, SPA17, MRPL4, ENY2, F2R, CCDC124, CEP350, MORF4L2, ADGRE5, CDKN3, TUBA1C, RPL24, NIT2, TMEM132A, KIF18B, ANLN, VCL, MRPL15, PTS, ITGB3BP, FGD4, RTRAF, HNRNPM, ZFP36L1, NOP10, MRPL22, CHMP3, CCT3, HSPE1, FAP, MIS18A, RBP1, MYO1B, H2AZ1, MT-ATP8, RAC1, ZBTB1, PAEP, RICTOR, CLIP2, CCND1, CLSTN2, UBALD2, NSA2, EI24, ETV6, LRCH3, DYNC1H1, PAPOLA, DOCK1, TSPAN9, KAT6B, TGFBI, FKBP10, PRR11, PSMA2, COX17, RALB, VRK1, ERH, NDUFB4, PRMT1, GMNN, TCP1, EIF2S1, RPL37, FNDC3A, GULP1, NUDC, CENPF, GOLGB1, HDGFL3, KNSTRN, SH3PXD2B, LGALS3BP, CD248, TOMM6, SERBP1, GTF2A2, LAPTM4A, DYNLT1, SSNA1, ST3GAL1, ARHGAP24, S100A16, ATP2B1, KRT19, MYO9A, ASH1L, CHD9, UQCRQ, IFT25, RPS6, POLE4, HPRT1, UQCC2, RPS25, JARID2, STOML2, TOP2A, RFC2, NT5DC2, CDT1, CORO1C, MGME1, DSTN, RGS4, FBXL7, BICC1, PAPPA, PSRC1, MRPL47, RAB1B, GINS2, CALM3, UBE2S, COX7A1, RPL17, ICAM1, IKBIP, CCNB1, PSMB4, ST13, NAE1, PPP2R1A, PSMD14, RUVBL2, HSPA4, SPRED1, ETFB, TSR3, HINT1, ARF1, CCDC34, NAMPT, MYL12A, VMA21, ZWILCH, ABCA1, AP2M1, SSBP1, RPL4, DDAH1, ALCAM, COL4A1, COPS7A, SOD2, RRP7A, PCBD1, FOS, CDK5RAP2, PTBP2, TXNIP, MZT2A, LMNA, HDAC2, SH3BP5, TMEM147, HGF, G0S2, DCTN3, UBE2M, CDC27, COX7A2, SETD5, INPP4B, LRP1, HMGA2, RPL8, CCN4, SLC25A39, TXNDC17, TM4SF1, GSTO1, GREM2, TALDO1, AREG, RPL26, FBXL17, PSIP1, FLOT1, RPS3, H2AX, MDH2, PRDX5, CDK16, LSM4, NOL7, ZC3H12C, MYO1D, SRSF2, MRPL13, SRSF3, GLRX5, PNN, RPL15, ZBTB46, ZSWIM5, NDC80, KPNB1, CSNK2B, EIF2S2, CDCA8, SUGT1, PSMA1, NAA10, CMC2, PRR13, PDCD2, RPS29, RALBP1, HMGA1, CSTB, TECR, COL5A3, NDUFB3, RNPS1, MLLT3, OAZ1, KLF6, HRAS, AFAP1, COL1A2, IRAK3, SKA1, NUCLEOLIN, GPX4, NAA38, RFC4, PSMB9, LSM3, ANAPC15, PLIN2, UPF3B, BRD7, CREB5, KLHL29, YBX1, CALM2, TMPO, ARPC1A, JUNB, CALM1, DTD1, TIMP2, POLR2F, RCN3, WWOX, GRK5, RPL35, RPL19, TPP1, PGAM1, IER2, BCL7C, RAB5C, NELFE, FER, HIF1A, IRAK2, ABCC3, SEC61G, NCAPG2, GPM6B, PRKG1, CENPP, RRM1, MAP3K5, CDCA2, SNRPD3, SPCS2, RPS27A, BCCIP, ADK, RFLNB, LCORL, PSMD2, NUP37, AGAP1, LAMP1, HIP1, PTEN, COL4A2, BIRC6, RFX8, NLGN1, COL1A1, SRSF9, IL32, RAD21, GTSE1, RAN, NACA, RPS17, PRKACA, PHPT1, MTSS1, DNAJC8, MRPL37, DYNLT3, CENPB, TUBB4B, ZMYM2, COL5A1, ITGA5, SNAP25, GEM, HAUS1, C1S, LAMC1, SSB, FYN, BZW1, EGR1, MRPS15, NDUFAF3, DDX39A, MMADHC, MYCBP2, WBP11, SAP18, FRMD4A, CREB3L2, NHERF2, WDHD1, CD44, HSPA5, P4HB, TMTC1, TAX1BP3, DBI, STIL, ACP5, SQSTM1, PRKCA, RGCC, ACOT7, TUBG1, CALU, PTP4A2, RPL13, ECM1, WNT5B, PSMG1, ARHGAP18, UBE2V2, MRC2, ADAM12, MESD, HLA-E, DGKI, ZHX3, VEGFA, DIP2C, INHBA, APLP2, RPL12, BICD1, LAMP2, PPP2CA, TMEM14B, CENPQ, STC2, CLMP, IFI6, MCUR1, NDUFAF2, GLO1, AFF4, R3HDM1, ARB2A, SLC6A6, NFIL3, NFKBIA, RRP36, ZFAND3, RBPMS, MICOS10, EEF1B2, COMMD6, KLF12, RPS13, PTMA, NPM1, RUVBL1, ARID1B, EIF3A, SH3BGRL3, SKA2, S100A6, HMGN2, DPY30, SSRP1, PLOD2, AKT1, FLT1, CIT, ATP5MK, PLAT, COPS3, USP14, COPRS, SAMD4A, HMGN3, PSMB6, PNP, SEPTIN7, H1-1, TOMM40, ANP32B, ITM2B, RSRC1, PFN1, MMP19, MRPL21, ELOVL5, ACP1, GTF2H5, MMP2, KNL1, PRDM1, RANGRF, ANP32E, MYL12B, SRPK1, ASTN2, BMERB1, TPI1, MBD5, RPL39L, PSD3, GLG1, RBM8A, STUB1, TANC2, ZCCHC17, TPR, CDCA4, ISLR, OS9, FN1, RDX, SERF2, PIEZO2, AKAP9, SPC25, SYNCRIP, CCNB2, GAS2L3, PDGFRB, TAF9, KIF23, KIFC1, SERPINE1, UBE2C, EMP2, COL14A1, NME1, CDK1, HSBP1, SRM, SNRNP40, HSPB1, HSPD1, ATP5ME, RPLP0, HS2ST1, XRCC6, MYH10, PDPN, RHOA, SPATS2L, MAD2L2, RPS6KA3, BMP2, CYB5A, CSF2, TTC17, ATP5MC1, PSME2, CENPK, RPS26, CD63, GPX8, ATG3, SAT1, MAGI2, TROAP, KMT2C, NID1, NDUFB10, TXN, DNAJB9, MAP1LC3B, CZIB, RPS28, PTGS1, ENO1, RPL23, WDFY3, PCNX1, NSD2, RANBP1, COL6A2, GCC2, PIN1, TNFRSF11B, MMP16, VDAC1, NCOA1, FOSL1, CHST11, NAP1L1, ZNF148, CDC25B, ELOC, MRPS34, SNX9, NDUFB1, HTRA1, TUBA1B, POC1A, TWIST1, IGFBP2, B2M, RPS4X, SSH1, RPS2, SLC2A13, CIP2A, PBX3, NPTN, TFPI, RPL18A, MICOS13, EMC9, BUD31, VIM, RAD23A, MT-ND5, PDZRN3, RPA2, SMC4, NID2, CKAP4, CD81, HMGB1, CKAP2L, AURKAIP1, AMPD3, VTI1A, CISD1, DUT, TPX2, PAG1, ANXA2, ABTB2, TAGLN2, COX6C, LSM8, POLDIP2, JPT1, MOB1A, TENT5A, DYNC2I2, DEPDC1, EPS8, YWHAE, ARPC2, BLOC1S1, GLIS3, SUMO1, MT-CO2, S100A10, SAE1, NCOA3, EMP1, PCNA, METRN, GANAB, ITGA11, LYST, TPCN1, HNRNPDL, EIF5B, HMGN1, MAML3, NTMT1, SLC2A4RG, HEXA, TNFAIP3, CBX5, SLC16A3, SDK1, TANK, FIBP, PSMB7, AURKB, SUCLG1, TPM3, LRFN5, FBL, NF1, TMEM230, SAP30, TTK, OLA1, THOC7, HACD3, PAM, RANGAP1, SKP1, NDUFV1, PCM1, KDM5B, DERA, MAP1B, ARIH1, BUB1, IL13RA2, FSCN1, TMSB10, PRDX3, UBE2E2, TRAM2, EIF6, CCDC167, SRP9, IFI27L2, TLE5, CIAO2A, RPL35A, MYADM, TRMT112, ZFAND5, KCND2, EIF4G2, ZNF638, TMEM106C, PMF1, PCOLCE, PSMC4, ETF1, SMC1A, NDUFA3, ENPP1, KIF15, ITGA8, HTR2B, SUB1, SEC62, CYSTM1, NT5E, ANTXR2, ODF2, PRR16, EXT1, UXT, ROBO1, LMAN1, EDNRA, DNAJC21, SLC25A5, LAMC3, IFITM1, GNAQ, KIF11, PARD3B, MYH9, F3, RPS27, IER3, KIF22, MRPL41, KMT5A, MMS22L, MAP3K4, ITPRIPL2, RNF5, MTCH2, ATP5IF1, GNG5, GAL, TCF12, CDC6, TNFRSF21, COX5B, CSF3, POLR2K, STK3, DNMT1, TMSB4X, SNX29, TBL1XR1, UQCR10, FBXO5, GNG11, FUS, TMEM126B, TBX3, CENPW, IQGAP1, DCBLD2, MMP11, CACYBP, CARHSP1, ANPEP, ATP5MJ, PFKFB4, ABHD2, H2AC20, RARRES2, NBEAL1, SNRNP27, LAMA4, RPLP2, SNRPG, UQCRB, THY1, CEBPB, KPNA2, UBE2D2, PLK1, PTPRK, C12orf57, ABL2, SNRNP70, PALM2AKAP2, TOMM5, IGF1R, HNRNPH1, ITFG1, C11orf58, ECI2, UQCR11, IDH2, VDAC2, EDF1, DLGAP5, GNA11, MCC, MCM3, HAGH, POLR2I, PARK7, RNASEH2C, FLNA, CNTLN, H1-10, PHLDA1, APRT, CEMIP, H3-3A, ZEB1, AFF3, CFL1, DST, TMEM59, CEP85L, QKI, MAGOH, RPP30, ITGB1BP1, STXBP5, NCAPH, SVIL, GNB2, CDK4, ARHGAP11A, COL3A1, CDK14, ITGA2, SEMA5A, ATOX1, NUF2, PCBP3, LEPROT, CARD16, DYNLL1, SGO2, PITPNC1, BRCA2, COL7A1, PSMD4, COL18A1, JTB, SRPX2, PSMA4, MMP10, RPS20, SDHB, TUFM, APBB2, COA1, LSM6, RUNX1, PSMC3, PRIM2, RTN4, BPGM, DCXR, SPARC, TIMCC, PAMR1, ZBTB38, PDAP1, MXD3, COL24A1, DPYD, NHS, LSM7, ITGB1, ATP5MF, TAF15, PRXL2A, ANKRD17, RRAS, ACYP1, HLA-A, CPE, N4BP2L2, MT-CO3, HERC4, GPHN, CSRP1, AUTS2, TMEM160, CTNNAL1, MFGE8, RPL5, COTL1, COPS9, NCAPD2, CAMTA1, HLA-C, CENPH, RNF7, BRAF, CLSPN, ACTG1, KAZN, LGALS1, FCGRT, CNTN4, PTPN13, AOPEP, RBM3, NUCKS1, XRCC5, SERPINB2, EMD, SRP14, AHCY, NDUFB7, RPS18, HMMR, HMGB3, H4C3, MRPL52, KLF9, GJA1, AP2S1, PSME3, PRDX1, NDUFA8, SRP72, PPIB, EFHD2, BGN, WT1, TMA7, TBCB, PSMB2, PDIA6, ARMC9, MT-ATP6, MMP14, SHCBP1, PBX1, EGFR, KHDRBS1, ACAT2, CCN1, NDUFS3, LARGE1, ITGA1, DHRS7, MRPS18C, JMJD1C, EEF1E1, IL1R1, TXNL4A, PRICKLE2, LRRC32, MRPS16, METTL5, ATP5F1E, NFU1, MRPS7, TSHZ2, GPNMB, CANX, CRADD, RPL23A, MMP1, NFKB1, CFL2, PTGES3, HIGD1A, EIF4G3, SRSF7, CEP20, PHLDA2, ZNF254, HNRNPC, RPS8, TPM2, CD276, RNASET2, AFG2A, P4HA2, EIF3J, PDIA3, ERN1, MASTL, TGOLN2, G3BP1, LPCAT2, PTPRM, ARMC1, MKLN1, ARHGAP42, PSMD13, MCM4, CCNA2, MAP3K20, PFDN6, CEP97, PSMD7, ARHGDIA, TUBA1A, DYNC1LI2, FGF2, NUTF2, COPE, MAZ, CXCL8, CTSK, MME, ANAPC11, RND3, MRPL12, DEK, MSN, MRPL20, PLA2R1, GPX1, HJURP, GGH, MAPK8, RFC3, SSR3, GPATCH8, CALR, STMN1, CRIM1, SERPINH1, HAT1, RPN2, RPL38, ARPC3, MT-ND1, RPL31, TRIO, SPOCK1, MRPL51, ACTR2, EIF1AX, ANTXR1, PSME3IP1, TLN2, MOCS2, HNRNPR, MRPL43, GLRX3, PLP2, CTSC, GADD45GIP1, NBAS, SIK2, TMEM258, AURKA, SNRPB, FOXO1, MAN1A1, NDUFB6, PPM1G, BCL2L12, BSG, COL6A3, SPON2, TYMS, MCM7, GNAI2, PRDX6, IGF2R, AIDA, MRPS33, COX8A, PTMS, MRPS10, CYBA, SMC3, MRPL3, NUDT1, IMPDH2, RPS11, SMC2, MRPS25, LPAR1, SNRPF, CISD3, KIF13A, PLGRKT, EIF5A, COX4I1, DENND2B, CCT7, TWF1, ZNF292, CKAP5, NECTIN3, RAB3B, LYPLA1, DIAPH2, TRAPPC2L, TIMM13, TRAPPC1, ADIPOR1, COX7B, MAML2, CREB3L1, HSD17B10, MRPL35, OSTF1, NDUFS4, RPS5, TRPS1, MEA1, SUSD6, VASN, RPL34, PRKDC, EXOSC8, EIF3K, LAMA2, CBR3, TRERF1, CSDE1

Column: mmc2.xlsx-Supplementary_Table_12-Supplementary_Table_12_The_differentially_expressed_genes_in_the_comparison_of_pEpi_HEOe_versus_pEpi_EOe
Genes (395): GUK1, RPSA, ASPH, RPLP2, HES4, PPIB, ZFP36, TMSB10, FBXL7, KANSL1, GREB1, PAPSS1, PRELID1, APRT, GCHFR, NPAS3, IDO1, ERBIN, ANKRD10, NHSL1, RPL19, SSR3, CDC42BPA, KRT10, CBLB, NPTX2, RPL22L1, SORBS2, GCNT2, MYO6, S100A11, STRBP, FGFBP1, GSTO1, ZNF644, DGKH, SLC7A2, RPL35, CDK14, TBC1D5, TMEM117, SLMAP, MUC16, RPL36, SOCS3, ARHGEF12, EIF5A, DOCK7, C8orf34, CTSL, RPL10A, FOXO1, C19orf53, RCOR1, SPTBN1, USP53, ERC1, PAN3, JUN, DYNLT3, RPL18, SYNE2, MT2A, SEC61B, NSD2, MYL6, ARL4D, PLCB1, STAG1, UTRN, PGR, SMARCC1, RPL28, IFI27, TMEM260, CADM1, CD46, KRT8, LPP, HIF1A, RPL37, RESF1, SESTD1, MED13L, TMTC2, ARHGAP26, MMP1, PHACTR4, PARK7, VPS13B, UBC, SAMD12, IER2, CDK13, RPL38, LDHB, GABRP, ZFAND3, ANK3, OXR1, DSP, SDF2L1, AFF1, FOSB, PITPNC1, RPS16, CDK19, CD55, ADRM1, ARF4, TRIM33, DCN, TRPS1, RPL29, RAB11FIP1, CDC42SE2, ATP5MC1, MAGI1, LRMDA, SSBP1, RPS19, TRIO, MBD5, SERF2, RPS29, ZNF516, BCL2L15, IL1A, GGCT, SETD5, ISG15, BCL9, TMEM158, XPR1, PTPRK, SPECC1, TAFA2, IFITM2, STRN3, RPL6, ARB2A, KLF12, AP2S1, ANXA4, RPS12, AKAP13, TMCC1, PIM3, ZNF292, PLAAT4, MT-ND4L, AGPAT2, CA9, KMT2C, CHCHD10, TP53I3, PTPRR, AGPS, SUB1, KRT18, RERE, RPL18A, RPS28, KDM6A, GRIP1, NRIP1, COPE, HSPE1, EPB41L2, GRHL2, HLA-DRA, STX18, RPL11, GNG11, EFNA5, RPL36AL, LRBA, ETNK1, RPL15, MRPL15, RPL8, JUND, RAD51B, SLC47A1, FMN1, SLC44A1, PPP1R14B, ABHD2, DCXR, NEK7, KIAA1217, TANC2, FNBP1, KDELR2, TNS4, PPP1R13B, CHCHD2, PREX2, ITCH, AREG, PCCA, SENP6, EYA2, PMEPA1, HERC4, PGP, PATJ, SOS1, TMPRSS3, ACAT2, NIPBL, GNAQ, ARID4B, COL1A2, ZNF609, ESR1, ZMYM2, MT-ND5, SH3BGRL3, MAP4K3, TFPI2, RPS27A, MPC2, GALNT7, TNFAIP3, SEC11C, ZNF148, EIF6, MEIS1, RPS9, SELENOK, ADAM10, EBP, IGF1R, CHI3L1, PPP1R9A, APP, PTPRM, HSP90AA1, MGST1, MTA3, KIAA0319L, IFITM3, MMP2, RLF, DDX17, PPA1, EXOC4, SPTSSA, NCOA2, EIF3I, MT-CO1, SERP1, MON2, RPS20, TXN, EHBP1, ATP5F1D, S100A16, LRRC75A, ALDH3A2, SPTAN1, SKAP1, FAAH2, RPS2, PTBP2, IFI6, TMEM165, UBA52, BMPR2, AURKAIP1, MMP3, ANAPC4, TNKS, NDUFS5, SLC25A24, JMJD1C, POU2F1, RPS3A, ZNF638, PTK2, TBL1XR1, RPL13A, CXCL1, PTP4A2, MGAT5, MRPS6, CNOT2, ANKRD28, C3, PHLDA2, BBX, LUM, TAB2, CPM, VPS13C, HNRNPH1, INSIG1, CYCS, ZSWIM6, MECOM, ARAP2, DUSP1, RXFP1, TRA2A, MEGF9, FARP1, PTEN, DEPDC1B, LCOR, TAX1BP1, PDE4D, EDF1, DLG1, SLIT2, SDK1, CDKAL1, DST, ALDH1A1, GLIS3, RNF180, C1orf122, FABP5, RPL23, SBF2, VWA8, RBBP8, RALGAPA2, TMEM163, HECTD1, NDUFC2, CHGA, FNDC3B, ZFHX3, NT5C2, FRYL, ANKS1A, POLR2L, NACA, RBM8A, TGM2, BAZ2B, RPL5, BLVRB, PFN1, TNFRSF12A, EXOC6B, BMPR1B, MSI2, B4GALT1, PDCD5, GPX1, LY6E, P4HA1, PBX1, RPS21, MT-ATP8, UBE2D2, TRPC6, ERBB4, ARHGAP32, ARID1B, CXCL8, ATOX1, GADD45GIP1, PLEKHA5, ALPK1, NNMT, CENPX, RBCK1, BICD1, KIF13B, SFN, HOXB3, EIF1, USP25, DYRK1A, DEFB4A, PSMD8, MAST4, ATP5MC3, TCF12, GJA1, GOLM1, NAALADL2, RANBP17, RPL21, SLC39A6, RPS7, FDPS, EEF1D, MEF2A, ATF7IP, IL1B, ST3GAL6

Column: mmc2.xlsx-Supplementary_Table_13-Supplementary_Table_13_The_differentially_expressed_genes_in_the_comparison_of_rEpi_HEOe_versus_rEpi_EOe
Genes (108): MT-CO1, SET, ORMDL2, GPX1, IGFBP7, RPS10, HLA-B, LCN2, MT2A, CD47, RPL17, LGALS1, SNRPD2, RPS26, PLAUR, CRIP1, GNG5, YWHAZ, LAMA3, LRPAP1, NDUFC2, DCN, CD151, HLA-A, IFITM3, CCNI, TFPI2, HSP90B1, BCAP31, ROMO1, CD63, GABARAP, EEF1A1, TMBIM6, COX6A1, CALR, C19orf33, REEP5, MMP3, LAPTM4A, MMP10, CD44, CYBA, HLA-C, TM4SF1, ITGA3, CDC42, RPS17, PDIA6, NME2, STC1, CD81, RPL41, MCFD2, CST6, PAEP, LGALS3BP, NDRG1, EEF1G, PRDX4, DHRS7, ERP29, CTSD, PSAP, LY6E, RPL36A, IFI6, CLDN7, IER3, KRTCAP2, FGFBP1, RNASEK, FDPS, NT5E, ISG15, MT-CO2, ATP5PO, TIMP2, PPIB, NDUFA13, B2M, P4HB, PFN1, ATP6AP2, CTSB, EIF4A1, ATP5MG, MFAP5, TXNRD1, ITGB1, TIMP1, TUBB3, PABPC1, ITM2B, ATP6V0C, TMED9, WFDC2, NPC2, RPL22, BSG, MIF, TPT1, IFI27, MMP1, CD59, EPCAM, PDZK1IP1, CST3
